Paper: PMC4376527
Source: Rummagene, which extracts columns of genes from supplementary tables. Genes are given as human symbols even where the study used another organism, and not in the table's order.

Column: pgen.1005092.s012.xlsx-Feuil1-Unnamed_7
Caption: down-regulated and 78% of them were mitochondrial proteins (n = 38) (Fig. 8A, B, **S5 Table**)  Differentially expressed proteins in muscle biopsies from OPMD patients.(XLSX)  Click here for additional data file
Genes (67): ACAA2, ACADM, ACADVL, ACAT1, ACO2, ACTN2, AKR1B1, APOH, ATP5F1A, ATP5F1B, ATP5F1C, ATP5MF, ATP5MG, ATP5MK, ATP5PB, ATP5PD, ATP5PF, ATP5PO, CAB39, CASQ1, CFL2, CHCHD3, CKB, CKMT2, COQ9, COX5A, CS, DBI, DLST, ENO1, ETFB, GLO1, GOT2, GPD1L, H1-4, HADHB, HMGB1, HSPD1, IDH2, KLHL41, LGALS1, LTF, LYZ, MPO, MYOT, MYOZ1, NDUFA8, NDUFB11, NDUFS1, NDUFV1, NDUFV2, NEB, PDHB, PDLIM5, PDLIM7, PLEC, SLC25A3, SLC25A4, SMPX, SOD1, SYNM, TMT1A, TNNC2, TXN, UQCRC2, VDAC1, VDAC2
